Gene lists read by software from the paper's tables and supplementary files (Rummagene). Names were converted to human gene symbols, whatever the organism studied; row order is not kept.

Genes (39): HILPDA CXCL8 VSNL1 MMP1 TESC KRT23 TIMP1 UBE2C CXCL3 DPEP1 CXCL1 CEMIP TPX2 UBD SQLE FAP S100P SULF1 NFE2L3 CDC25B MMP7 SLC7A5 KLK10 SPP1 TGFBI S100A11 REG1A COL11A1 TRIP13 CDH3 SOX9 LGR5 UBE2S DUSP4 MMP3 CEP55 TEAD4 SERPINB5 MMP12
Column: Table3.xlsx-Sheet1-Supplementary_Table_3_The_list_of_shared_DEGs_and_DEUCRGs_in_CRC

Genes (102): CD177 AOC1 APPL2 DHRS9 BEST2 KLF4 ETFDH CA7 SELENBP1 NXPE4 MAOA SLC26A2 CA1 PDCD4 C7 AHCYL2 KRT20 ADAMDEC1 P2RY14 UGT1A10 ITM2A PCK1 CHP2 AQP8 CA2 PYY HPGD CFD CWH43 GHR EPHX2 CLEC3B PLA2G10 ENTPD5 MT1M CA4 DPT GREM2 ABCB1 PRKACB GUCA2A TNFRSF17 CXCL12 LRRC19 FABP4 BTNL8 SI SLC30A10 HMGCS2 FOXF2 ECI2 SLC17A4 GCG SCNN1B CDHR5 SST BCHE CHRDL1 PTPRH ABCA8 ADH1B FABP1 MYO1A EDN3 DHRS11 FHL1 SLC4A4 AKR1B10 MEP1A HSD11B2 NR3C2 ARL14 TUBAL3 FCGBP RCAN2 ADH1C SRPX ZG16 MS4A12 CKB UGT1A8 TSPAN7 CLDN8 SYNM LGALS2 DNASE1L3 SLC26A3 GBA3 MYH11 STMN2 PADI2 EPB41L3 PLAC8 NR5A2 HSD17B2 CLCA4 ABCG2 CEACAM7 MT1F CLCA1 CHGA PBLD
Column: Table3.xlsx-Sheet1-Unnamed_1

Genes (49): AQP8 CXCL8 BCHE S100P SCNN1B AOC1 SI GHR PCK1 CA2 DPEP1 MMP1 PRKACB ABCB1 KLF4 ADH1B PADI2 SPP1 TGFBI CXCL3 MMP12 EPHX2 FABP4 KRT20 CXCL12 CD177 SLC7A5 GCG ADH1C ETFDH NR3C2 MMP3 CFD DPT CKB TSPAN7 CHGA ABCG2 PYY MMP7 REG1A FABP1 CA1 CA4 SST CDC25B EDN3 CXCL1 TIMP1
Column: Table3.xlsx-Sheet1-Unnamed_2

Genes (14): NR3C2 MMP1 TIMP1 CA4 S100P MMP3 CXCL3 FABP4 CXCL1 CD177 CXCL8 BCHE CA2 SPP1
Column: fsurg-09-1027655.nxml--Gene_ID
Caption: SPP1 and their corresponding coefficients were determined as UC-related prognostic genes for signature establishment (**Table 4**)  The gene coefficients obtained from LASSO analysisTIMP1FABP4MMP3MMP1CD177CA2S100PSPP1

Genes (8): TIMP1 SPP1 MMP3 CA2 FABP4 CD177 MMP1 S100P
Column: fsurg-09-1027655.nxml--Gene; Table6.xlsx-Sheet1-Supplementary_Table_6_Results_of_the_correlation_analysis_of_UC-related_prognostic_genes_and_differential_immune_cells

Paper: PMC9633963
